Gene lists read by software from the paper's tables and supplementary files (Rummagene). Names were converted to human gene symbols, whatever the organism studied; row order is not kept.

Genes (59): RPLP1, RPS27L, RPL27, RPS6, RPL32, RPL27A, RPL18A, RPS9, RPS24, RPLP0, RPS2, RPL10, RPS28, RPL19, RPS14, RPL23, RPL30, RPL37A, RPS13, RPL3, RPL10A, RPS11, RPL37, RPL17, RPL6, RPS19, RPS27A, RPL21, RPL24, RPL11, RPS16, RPS5, RPS23, RPS15A, RPS4X, RPL9, RPL34, RPL7, RPSA, RPL36, RPS7, RPL38, RPL4, RPL35, RPL14, RPLP2, RPL31, RPL26, MRPS11, RPL28, RPL7A, RPS3, RPS17, RPS25, RPL29, RPS26, FAU, RPL35A, RPL18
Column: ADVS-12-2409318-s002.xlsb-TableS26-Unnamed_13

Genes (79): PRPF3, HNRNPA1, SNRNP200, HNRNPC, ALYREF, SF3B2, PRPF40A, DDX42, SNRPE, SNRPG, SF3B1, HSPA8, SNRPA1, SNRPB, TRA2B, BCAS2, DHX15, SART1, USP39, SNRPD1, LSM6, DDX46, PRPF4, CDC40, PUF60, SRSF4, PRPF18, SRSF9, TXNL4A, U2AF2, SF3B5, FUS, CDC5L, SNRPD2, SF3B4, PPIL1, PRPF6, MAGOHB, RBMX, RBM17, HNRNPA3, SRSF7, PRPF31, PRPF19, SRSF6, SRSF1, SF3A3, TCERG1, SNRPB2, WBP11, HSPA2, SNW1, U2AF1, SRSF10, SRSF5, ACIN1, ISY1, DDX39B, SNRNP70, LSM8, LSM4, SNRNP40, SNRPC, TRA2A, AQR, PRPF40B, HNRNPK, SNRPA, SF3A1, SNRPD3, PPIE, HSPA1A, NCBP2, EIF4A3, EFTUD2, CRNKL1, DDX23, SF3B3, SMNDC1
Column: ADVS-12-2409318-s002.xlsb-TableS26-Unnamed_15

Genes (24): LPCAT4, PLPP3, CEPT1, PNPLA6, PNPLA7, AGPAT3, AGPAT5, LPCAT3, PLA2G4A, LPCAT2, PTDSS1, PCYT1B, PLD1, LYPLA1, CDIPT, LPCAT1, PLD3, CHPT1, CDS2, PLAAT3, MBOAT2, LCLAT1, ACHE, PLD2
Column: ADVS-12-2409318-s002.xlsb-TableS26-Unnamed_17

Genes (25): RRAGB, SLC3A2, WDR24, ATP6V1G1, LAMTOR2, LAMTOR1, NPRL2, MIOS, FNIP2, TSC1, SLC7A5, RRAGC, FNIP1, MTOR, RRAGD, DEPDC5, DEPTOR, INSR, TBC1D7, NPRL3, SESN2, WDR59, ATP6V1A, SEC13, LAMTOR3
Column: ADVS-12-2409318-s002.xlsb-TableS26-Unnamed_19

Genes (52): SDHC, NDUFA5, NDUFA7, ATP5PB, NDUFS4, ATP5MC1, SDHA, SDHB, NDUFA6, NDUFA1, ATP5F1D, NDUFA12, UQCRH, NDUFA2, NDUFB4, NDUFAB1, NDUFS1, COX7B, NDUFA10, ATP5PD, NDUFB8, NDUFB10, NDUFA13, COX7C, NDUFC2, ATP5ME, NDUFB11, COX10, TCIRG1, NDUFS7, NDUFA9, COX6B1, COX7A2, NDUFS6, ATP5F1A, NDUFA3, ATP5PO, UQCRB, UQCRFS1, COX4I1, ATP5F1E, ATP5F1B, NDUFB6, NDUFB5, ATP6V1A, NDUFV2, NDUFS3, UQCRC2, ATP6V1E1, COX6A1, ATP5PF, UQCRC1
Column: ADVS-12-2409318-s002.xlsb-TableS26-Unnamed_21

Genes (81): USP8, SNX2, VPS35, HRAS, WASHC4, PRKCI, ARRB2, ARAP1, ACTR2, VPS4B, CHMP2B, WASHC1, RAB11FIP1, ARF4, SH3GL2, PIP5K1A, ARFGAP3, EPN1, ARFGAP2, SPG21, HSPA8, CAPZA2, WASHC5, VPS4A, AGAP1, CLTB, RBSN, RAB5A, HGS, ARRB1, CLTC, VPS36, GRK6, PIP5K1C, RAB4A, CYTH3, RABEP1, EPS15, NEDD4, STAMBP, CHMP4B, DNM2, IQSEC3, SNX1, CHMP2A, HSPA2, ASAP2, CBL, CYTH2, CHMP3, TRAF6, GRK2, TSG101, HSPA1A, IST1, PML, SNF8, CAPZB, SNX5, VPS25, WASL, SH3GL1, STAM2, VPS26A, MVB12B, SH3GLB2, TGFBR2, VPS29, KIF5C, RHOA, GBF1, KIF5A, SNX3, ARFGEF2, ZFYVE9, MVB12A, ASAP1, BIN1, EHD3, CAPZA1, CHMP7
Column: ADVS-12-2409318-s002.xlsb-TableS26-Unnamed_23

Genes (13): RYR2, ATP1A3, PLD2, CAMK2B, ATP2A2, CACNA1S, GABBR1, GRIA1, GRIA2, ATP1A1, GRIN1, ADCYAP1R1, ATP2B2
Column: ADVS-12-2409318-s002.xlsb-TableS26-Unnamed_25

Genes (17): UQCRC2, CYC1, ATP5PD, NDUFB5, NDUFB11, ATP6V1E1, TCIRG1, NDUFA1, ATP5F1E, ATP6V1A, ATP5F1A, NDUFA11, UQCRC1, NDUFA2, ATP5F1B, NDUFAB1, NDUFV2
Column: ADVS-12-2409318-s002.xlsb-TableS26-Unnamed_27

Genes (10): ARSB, HEXA, IDS, IDUA, GLB1, HEXB, NAGLU, GALNS, GNS, GUSB
Column: ADVS-12-2409318-s002.xlsb-TableS26-Unnamed_29

Genes (19): PLCG2, PRKCA, BIN1, LYN, WAS, PRKCB, INPPL1, NCF1, ASAP1, PRKCD, SYK, RAC2, MAPK3, INPP5D, VAV1, DNM2, ASAP2, CRKL, PRKCG
Column: ADVS-12-2409318-s002.xlsb-TableS26-Unnamed_31

Paper: PMC12120748 (part 10 of 10)
